Paper: PMC9547371
Source: Rummagene, which extracts columns of genes from supplementary tables. Genes are given as human symbols even where the study used another organism, and not in the table's order.

Column: 12879_2022_7761_MOESM2_ESM.docx-0-Protein; 12879_2022_7761_MOESM2_ESM.docx-1-Protein
Caption: to examine the inflammatory profile of patients with severe infections compared to healthy individuals, 9**2**  Additional file 2. Supplementary tables. Supplementary Table 1 shows the results from the differential abundance analysis between patients with severe infections and healthy controls. Supplementary Table 2 shows the results from the differential abundance analysis between the two endotypes
Genes (65): ADA AXIN1 CCL11 CCL13 CCL19 CCL2 CCL20 CCL23 CCL25 CCL28 CCL3 CCL4 CCL7 CCL8 CD244 CD274 CD40 CD5 CD6 CD8A CDCP1 CSF1 CST5 CX3CL1 CXCL1 CXCL10 CXCL11 CXCL5 CXCL6 CXCL8 CXCL9 DNER FGF19 GDNF HGF IFNG IL10 IL10RA IL10RB IL12B IL17A IL17C IL18 IL6 IL7 KITLG LIFR LTA MMP10 NTF3 OSM S100A12 SIRT2 SLAMF1 STAMBP SULT1A1 TGFA TNF TNFRSF11B TNFRSF9 TNFSF10 TNFSF11 TNFSF12 TNFSF14 VEGFA
